Paper: PMC10529637
Source: Rummagene, which extracts columns of genes from supplementary tables. Genes are given as human symbols even where the study used another organism, and not in the table's order.

Column: v319.xml-Table_1-Unnamed_0
Genes (7): KRT20, KRT19, KRT26, KRT34, KRT14, KRT18, KRT24
